Paper: PMC12484250
Gene lists read by software from the paper's tables and supplementary files (Rummagene). Names were converted to human gene symbols, whatever the organism studied; row order is not kept.

Column: 10875_2025_Article_1935.nxml-Table_3-Gene; 10875_2025_1935_MOESM1_ESM.docx-0-Gene
Genes (14): ADA2 CD8A CTLA4 FAS FASLG GATA2 MAGT1 NFKB1 PIK3R1 RAB27A TAP1 TBX1 TET2 TNFRSF13B
